Paper: PMC9797371
Source: Rummagene, which extracts columns of genes from supplementary tables. Genes are given as human symbols even where the study used another organism, and not in the table's order.

Column: mmc2.xlsx-IFNAR1-Gene_Name
Caption: Multimedia component 2
Genes (174): A1CF, ABCE1, ACTN1, ACTN4, AGL, AGO2, AHCY, AIFM1, AKAP8, ALDH1A1, ALYREF, ANK2, AP2A1, AP2M1, ATP5F1B, ATP5MF-PTCD1, ATXN2L, BAG4, BCAR1, CAMK2A, CAPRIN1, CARM1, CDKN2AIP, CKAP4, CNP, CSDE1, CSNK1A1, DAP3, DARS1, DAZAP1, DBN1, DDX17, DDX18, DDX27, DDX28, DDX47, DDX54, DDX6, DHX30, DHX36, DNAJC10, DSP, EEF2, EIF2AK2, EIF2S3, EIF4A3, FARP1, FBXW11, FIP1L1, FUBP3, FUS, FXR1, G3BP1, G3BP2, GAPDH, GNL3, GTPBP4, H1-4, HADHA, HADHB, HELZ2, HNRNPDL, HNRNPLL, HNRNPM, HNRNPU, HSP90AA1, HSP90B1, HSPD1, IFNAR1, IMPDH2, KARS1, KHSRP, KLHL22, KRT16, KRT77, LACTB, LARP4, LIN28B, LRPPRC, MAPK1, MOGS, MOV10, MRM3, MRPL15, MRPS27, MRPS5, MRPS7, MRPS9, MTDH, MTERF3, MVP, MYH10, MYO18A, MYO1E, MYO5A, NCBP1, NIFK, NUCLEOLIN, NUFIP2, OASL, P4HB, PABPC1, PATL1, PDIA6, PEG10, PES1, PHB1, PHB2, PKM, PLOD2, POLDIP3, PPP1CA, PRMT1, PTCD3, PURA, RACK1, RARS1, RBMS1, RPL10A, RPL5, RPL7, RPL8, RPLP0, RPS3, RPS3A, RPS6, RPS6KA3, RPUSD3, RTCB, SART3, SEC23A, SEC23B, SEC24A, SEC24B, SERBP1, SF3B1, SF3B3, SFPQ, SLC1A2, SLC25A11, SLC25A5, SPATS2L, SPTBN1, SPTBN2, SRBD1, SRPK1, SSB, STAU1, STAU2, STRAP, STRBP, SUPV3L1, SYNCRIP, THRAP3, TIA1, TIAL1, TOP1, TPI1, TRIM21, TRIM25, TRIM71, TRUB2, TSLIG3A, TSR1, TUBB3, TUFM, UGDH, XRCC6, YTHDF1, YWHAZ, ZC3HAV1, ZCCHC3, ZCCHC8, ZNF326

Column: mmc2.xlsx-HBV_IFNAR1-Gene_Name
Caption: Multimedia component 2
Genes (110): A1CF, AGO2, ANK2, ASPH, ATAD3A, ATP5F1A, ATP5F1B, ATXN2L, BCAR1, CARM1, CCAR2, CSDE1, CSNK1A1, DARS1, DBN1, DDX1, DDX17, DDX27, DDX3Y, DDX5, DHRS2, DHX15, DHX30, DHX36, DSP, EEF2, EIF2AK2, EZR, FARP1, FBL, FIP1L1, FN1, FUBP3, FUS, G3BP1, G3BP2, GAPDH, H1-4, HADHA, HELZ2, HNRNPA1, HNRNPDL, HNRNPH1, HNRNPR, HP1BP3, HSP90AB1, HSP90B1, IFIT1, IFNAR1, JUP, KHSRP, KLHL22, KRT19, LACTB, LMNA, LRPPRC, MOGS, MRPL15, MVP, MYH10, MYO5A, NCBP1, NUCLEOLIN, NUFIP2, OASL, P4HB, PABPC1, PCMT1, PTBP1, RACK1, RARS1, RPL10A, RPL7, RPL7A, RPS3A, RRBP1, RSL1D1, RTCB, SART3, SEC24B, SERBP1, SF3B3, SFPQ, SGPL1, SLC25A1, SLC25A11, SLC25A5, SNX9, SPATS2L, SPTBN1, SPTBN2, SQOR, SRBD1, STAU1, STAU2, STRBP, TCAF1, THRAP3, TIA1, TIAL1, TRIM21, TRIM25, TSLIG3A, TUBA1A, TUBB2A, UGDH, UQCRC2, USP10, VCP, ZCCHC8
